Paper: PMC9374162 (part 3 of 3)
Gene lists read by software from the paper's tables and supplementary files (Rummagene). Names were converted to human gene symbols, whatever the organism studied; row order is not kept.

Column: mmc6.xlsx-A673_upregulated_genes-Gene_name
Genes (2378): SEC31A, SP6, SUSD5, HSD17B14, PLXNA4, FARP1, PTPRN2, FAM110A, SLC2A3, ZNF777, SRGAP1, SCUBE2, LANCL3, TSHZ2, LRRC32, TGM3, SPON2, MAPRE3, EVA1B, SUFU, IL18R1, TRPM6, AP1S2, TBC1D8B, MB21D2, IL16, DTX1, DKK3, NECAP2, PCDHA10, BMPR2, NR1H3, DAP, ELL2, ADGRL2, PCDHB2, CHL1, CIMAP1B, MTSS1, DHRS7, PIK3IP1, ZNF160, LPP, RNF111, APOL2, GOLIM4, NPTN, DHX40, NRXN1, RSPH4A, RHOG, HAS3, RTL9, FUT8, SEC61G, TAX1BP1, GDF15, QRFPR, NLRP3, BET1L, TSPYL1, RNF122, GTF2IRD2, TMEM204, ZNF148, VPS13C, JUN, ABR, FOXC1, PFKFB2, DDIT4, TM4SF1, SLC9A9, ARMCX2, TMBIM1, SLC9B2, ZNF189, SYT11, DNAJC18, MMGT1, ITGA5, CARD16, SLC1A4, HS6ST3, TAPBP, MAP6, TDO2, CRYL1, ZNF35, RAB6B, AMOTL2, LIMCH1, ZNF425, TPST2, MTURN, LHX9, NR4A2, MMRN1, SPN, DNER, TBKBP1, NEDD4L, WNT10A, IRGQ, SMIM10L2A, TLR2, DSTYK, FAM107A, FNIP2, SMIM31, ISLR2, IRF9, KIF5C, SMURF2, IL1B, NID1, DYRK1B, DUSP16, ARVCF, CREG1, FKBP10, ADAMTS12, TNXB, PTX3, ZNF875, FMNL3, SHANK2, NBR1, MACF1, RAB6A, GSAP, ITGA6, EEF1A2, PCDHB9, ZMIZ2, ADAMTS16, GNG11, RIPK2, EFR3A, PCDHB7, FHL3, BMP4, RHOQ, CFLAR, SORBS1, NEGR1, GJA1, RNASE6, NR3C1, CSRNP1, DENND3, LRP1, MPZL1, ZNF33B, FSTL5, RRBP1, CTHRC1, TLL1, IGFBP3, SOX18, PJA2, FGFBP2, PRXL2B, ATG2B, NELL1, CTNNA1, GBE1, CALD1, LYST, TJP1, PPM1L, MYCT1, COL4A5, RBPMS, CNNM3, WARS1, AGO3, KLF3, PRICKLE1, RNF152, HSPA5, NHSL2, SPTBN1, IFNGR1, CXCR4, RNF146, TBC1D25, GBA2, CD300LG, SDCBP, EMID1, RASIP1, CST3, MAGEB17, CAPN1, ARHGAP42, CAMK2N1, HVCN1, CTNNBIP1, YIPF2, PTPN21, FGD4, TBC1D4, PCDHB6, CYTL1, CDKN1A, CYSLTR1, SLC52A3, S100A3, CD164, STX5, PPP2R5B, SDR16C5, STK10, VDR, ADAMTS2, MOB3C, PCSK1, TRAFD1, BCL3, TYMP, MAN1A1, SNAI2, GXYLT2, FDX1, LOXL4, AKAP12, ARL4A, CNDP2, LIFR, TNFRSF10C, PDLIM2, HIP1R, SERPINI1, ST8SIA4, AAK1, TMEM200A, SHROOM3, ZNF140, TPO, SULF2, ANK1, FAM117A, NCAM2, HSPA13, BHLHE41, SNX33, DERL1, ADAMTS9, TRIM24, P4HA1, SDF2L1, MGAT4C, FOXI1, FZD4, FANK1, CTSB, EGLN3, ARMCX3, JAM3, PLEKHG1, EBI3, KANK2, PDGFRL, LYSMD3, COL6A2, DAPK3, VASP, EXD2, UBE2L6, BMERB1, TAPT1, RAB3IL1, RASSF2, TNFAIP6, SLC12A7, RNF19B, GPA33, ARPC5L, PID1, FBRS, CLDN5, NDNF, CPZ, SNTG2, CHRM1, VPS53, SMAD5, TLE4, PYGB, MXD1, DACH1, PHETA1, ZFPM2, ULBP3, NOCT, GRAMD1C, SHROOM2, PLEK2, TAL1, ZNF792, COL6A5, DSP, TMEM255B, CERS6, PPL, LCN1, MYCN, ARFGEF3, CHGB, SPRY4, GPR137B, FAM162B, SMOX, CFI, GUK1, MYO7B, EXOC3L1, RTN4RL2, FGGY, SH3BGRL3, CD200R1, PACS1, APOL1, SAA1, RNF14, BCR, ZNF697, CDKL5, LPAR6, ARPC1B, KLHL3, ACTA2, TSPAN6, CD70, CDIP1, MAP3K11, CFB, TMEM176A, NKAIN4, ATP2B4, GGN, HDAC7, PLA2G4C, DOCK10, OSMR, NFKBIZ, PCDHA5, PREX2, STAT3, PSD3, SOCS3, WDR45, SESN2, SPRED2, ZKSCAN8, BNIP3, ADPRH, CASP1, PCDH1, ZNF467, FYN, PEAK1, PCDHB16, ELOVL3, SKI, PPP1R16B, ZNF281, PFKL, SERPINB10, TBC1D22B, EOMES, PIP4K2A, TMED7, GNPTAB, MT2A, CLIC5, STX8, TTC21B, HIP1, PRAG1, RAPGEF4, IGFBP4, PCYT1A, HHAT, RNF19A, IL6, FGD6, GOLGB1, NCK2, GBP2, MXD4, SLC27A3, FAM89B, PITPNC1, NTSR1, MAN1A2, HELZ, SCN9A, RC3H2, FBLIM1, EXOC3L2, RIMS1, CYP3A5, KCTD5, RASGRP3, MEGF8, PCDH12, STAT1, NPY5R, ITGA11, TMEM86A, RFX3, DISP1, SMAGP, PLPP3, STC2, ZDHHC9, ASTN1, CD163L1, PRDM11, P2RX7, WASF2, SBSPON, GBX2, PSEN1, ZFP36L1, AGAP2, RBMS1, CREB3, CAMSAP2, TGFBI, NBDY, SHQ1, ABHD17B, VANGL2, IFITM3, CDC42EP3, ZFP36, SMTN, CEP68, ZNF526, GRIA1, TTC39A, ATP13A2, LEPROT, MEF2D, IL32, SEC23A, HLA-DMB, TICAM1, PDCD2, AMPD3, TNFSF4, RUNX1, LNPEP, SPRED1, PLXNA2, EXTL3, RND1, TAF13, CMTM7, RBMS3, PDE4C, SPRYD3, PLXNB3, TGFB3, TFIP11, RBMS2, FHL1, MYO1D, PLK3, SEC16A, CAMK2D, IPPK, LIMK2, MARK4, CTNND2, BBS10, SIDT1, HYOU1, UACA, ADGRE2, CTDSPL, OSBPL5, ID2, TGFBR2, SLIT2, OSBP, NEDD9, SEL1L, NEK7, GDPD1, STIM1, MYO3A, PCDHGB3, CTAGE4, DENND1B, CDR2, ZNF555, IKBKE, TCF7L2, GCLM, RHOJ, EHD3, PCDHGB5, BATF3, ZNF416, PCDHGA6, SERTAD4, DYSF, AMBRA1, KRTAP4-11, WFS1, CTSL, PLEKHB1, HM13, KCNMB4, SLC37A3, SAMD9L, MGAT4B, GPR68, PCDHB14, ACBD3, HOMER3, PRCP, CRELD1, PNPLA6, GPR137, PRKD2, PROM1, APOLD1, SCUBE1, STARD10, SH3TC2, GLIS3, CPD, ITPRID2, PAK3, RASL10A, CYP7B1, STOX2, PLK2, KRTAP4-8, MCHR1, SPOCD1, RALA, RAB5C, CTSF, TSHZ3, IGF2R, LUZP1, SNTA1, LIMD2, ANKS1A, PCDH20, MBNL2, TOM1L2, PGM2L1, PPP1R15A, SERTM2, ZFHX2, RTN2, GRIN2D, PARVB, DCAF6, CHST11, CMTM3, S100P, FHDC1, CABIN1, PAPSS2, SCRT1, ADARB2, SLC12A6, FOSB, FAM241A, CCDC186, ARRDC3, SCN3B, GIMAP2, NATD1, ACHE, GBP1, BACH1, ELF1, C3orf80, ARHGEF35, NETO1, TNIP1, PPP1R3G, FAM114A1, PCED1B, VSIR, HIF1AN, LCOR, TNFSF15, AP5Z1, CA13, TMTC2, TLN2, ATP6V0D1, PPP1R9B, TNFRSF21, KDM4C, TMEM132A, ABI3BP, PLXNC1, EBF2, DRD4, MCTP1, ARMCX6, ITPRIP, PBXIP1, STING1, NFAT5, YES1, ZNFX1, SLC43A3, FAAH2, CDH2, FNDC1, CD55, PCBP3, PPIC, ETV6, IFIH1, RASAL2, ADM2, PFKFB3, GCNT2, TRIP12, SEMA6D, NRAP, PGLS, ENC1, MROH1, IER2, NFKB1, MPDZ, KLHL24, HECW2, BIK, PSKH1, TMEM39A, EIF4E3, GIMAP6, SLC16A3, PHLDB2, TOM1, GABRB1, HBP1, PLIN2, RIMBP3, AMPD2, MSRB3, LRRC15, NFE2L1, CERCAM, CRACD, SDK2, PGAP6, QSOX1, BCAS3, EGFL7, SNX3, TNFSF10, NRCAM, SERPINB2, RELT, MMRN2, ABCD4, PDE2A, MINAR1, SERPINE2, ATP6V0E1, ENTPD7, MAP3K1, GAL3ST1, FOXL1, TRIB2, PLPPR2, CHODL, EGR3, GFOD2, PRKACB, GNA15, SEMA6C, CDYL2, SLC35F6, SPRY1, CA11, NRP2, HIPK2, PTGER4, GRPR, CEBPD, ZNF461, SERPINB7, BIN3, RASGRF2, TCAF1, CHD7, LAYN, RAB39B, DNAJB11, MACO1, COL12A1, GNG12, FGF12, CX3CL1, CHPF, ARMC9, CFP, ELFN1, KIAA1549, ATG13, IFI44L, AK4, PPARD, TMOD1, PDE1C, BBS12, SEC14L1, STAP1, GAP43, MEIS2, RXRA, NPAS3, TMEM115, DIPK2A, XIRP1, ZDHHC23, FABP5, ITGB3, TIFA, FCHSD2, LRG1, GPRC5B, CSRP2, KITLG, BECN1, ZSCAN2, CRABP1, OTOGL, IL37, CHRNA4, C2CD4D, KIDINS220, H3C6, FAM174A, MAST4, TSPAN7, SAMSN1, PTPRU, TBC1D19, SDCCAG8, TREM1, CYP7A1, MAP3K6, RASA3, PARVA, RASD1, TEX2, CHPF2, SPARCL1, ZNF267, ARL6IP5, RALB, SH3BP5, FRMD4A, PML, NOMO1, RHBDD2, GBF1, SLC16A4, PLAU, APC2, PCDH17, POU2F1, PRRT3, ZNF366, MLF1, CPEB4, PDCD4, SHC4, ZNF827, CDC42, HGF, REPS2, OLIG3, SASH1, PYGL, F11R, CSF1, ZXDA, TSPAN17, AKT3, ARMCX1, ENG, TMEM176B, COL11A2, TSHZ1, MEFV, RGS16, RAB5A, ORAI1, PCDHB13, CLEC16A, ZNF432, DKK1, SLC17A5, ZNF268, DIO3, RAP1B, SPRED3, CXCL3, MEF2A, PDZK1IP1, CLIP2, CAPN14, SLC2A6, FKBP9, TNFAIP1, KIAA1210, PDK1, CD200, BNIP3L, TGFBR1, PHACTR2, CLSTN3, PLOD2, DNAJC25, GADD45A, VASH1, SH3KBP1, GASK1B, CUX1, AOC2, FLRT3, USP9X, ZDHHC24, TRAM1, SLC27A1, ANKRD42, GNS, ATP6V0A1, KCNE4, THSD4, SHOC2, RAET1G, PPP3CA, CCNG2, MLC1, KDR, TNFSF18, NIN, CTNND1, SLC44A2, SAMD15, MYO1E, SNX7, RSPH1, ETS1, MAP1LC3A, UBALD2, GARIN1B, TNFRSF10B, SOX4, GRN, SPTLC2, CITED4, GALC, HBEGF, ANKRD50, CNST, FOXO4, GBP3, BIRC3, PNRC1, ZNF490, MAP4K2, FGFR2, KHDRBS3, MAP4K4, YTHDF3, VAV3, STK40, AP1B1, NINJ1, IL2RG, MED14, AHDC1, ZNF614, CYP1A1, F2R, ARHGEF7, MBD3L3, GAB3, PFDN5, TMEM263, HSD3B7, GPX3, PRSS23, GRAMD1B, CD276, KLF2, CASP4, CAB39L, PPP4R4, EEIG1, SHC2, SRRD, KYNU, TOLLIP, MID2, ADORA2B, DENND5A, GP5, CXCL16, MED12, KPNA4, CBLN2, LGR5, SEC61A1, FBXO30, XPR1, MAPK11, ICOSLG, TBC1D32, TBC1D20, IL4R, TNNT1, FMOD, ZNF277, ABTB3, KIF21B, CNRIP1, LIMS2, DOCK9, CTSK, ZNF583, ENTPD2, JAM2, LMO2, ZNF804A, LGR6, SLC41A2, TSPAN12, RORC, TSC22D3, FOLH1, EFNA1, FOXO1, SCIN, LYPLA2, PLEC, IL33, SERPINB4, MAP9, HIF1A, RAB43, SLC16A13, FER, ST6GALNAC6, SPECC1, UCP1, EIF2B2, EPHB4, BCL6B, VPS18, RAB4A, CALHM5, EDN1, GCNA, ZBTB10, ATL1, CLIP3, TNF, RIPK1, C8orf58, SAMD9, SLC9A7, BCORL1, SESN3, ZDHHC14, CHST7, PRG2, CDC42EP4, FAM219A, PDCD1LG2, G0S2, CNIH1, RNF11, TDRD10, TMEM184B, TMSB4X, CRYGS, IL34, HEY2, GALNT6, PRKD3, EDNRB, ATG7, CCDC6, PRMT2IP, TMEM63B, CMTM6, UBE2H, TCF4, AXIN2, ZHX2, SEMA6B, SMAP1, MAP1B, PCDHB8, PPP1R1C, TMOD2, LAMA5, ECSCR, PALM, DACT2, SNED1, PPP1R13B, HSPG2, SRRM3, TNFAIP2, IL4I1, NPAS2, MTCL1, NOL4L, IL33R, HLA-E, RASSF5, SNX9, TSPAN15, TRIM8, KDM3A, CLCA2, MRAS, HAPLN1, MORC2, LIF, ZP2, CLCA1, ATOSA, TNIP2, GGT5, QKI, IRF6, CD274, CXCL8, AFAP1L1, ACSL1, DUSP6, ELAPOR1, B3GNT2, PRKAR2B, PCNX2, QPCT, H2BC12, RIPOR1, KBTBD2, AGRN, PTK2, TCF7L1, CPM, INAFM2, ZNF154, SPOCK1, RAB27A, CDC37, BCL11A, KCTD12, PARD6G, IPMK, LPL, TLR4, ADH1B, GBP4, BIN1, ZNF134, SCN2A, ITSN2, PTRH1, C2CD4B, ATG4A, MATN2, ACOT11, MSRA, COQ10B, GPM6A, TESC, ADAMTS7, P2RY6, SUCNR1, ROPN1L, UTP3, GRAMD2B, THSD7A, PCDH10, DOCK5, NBEA, ASB11, RBFOX1, SLC2A10, COBLL1, CPNE4, SH3TC1, PPIL3, MMP10, SLC39A7, SLC9A1, EXOC6, SAMD4A, ITGA9, DNAJC30, GRINA, TCAF2, SOX17, RASL11A, APLP2, ADAM19, NACAD, ARSD, TNFRSF10D, MAPKAPK2, SVIL, RIGI, LIPG, NR2F1, NFKBIA, ATP11A, TAP1, RPS6KA2, SHE, ANO3, PLA1A, DLL1, TNFRSF14, SV2B, RELB, DPEP1, JAK3, TEK, SCN1A, AGO2, CEMIP2, KIF13A, BTRC, DNAJC3, SLC40A1, CDH5, DLL4, KLF10, RFTN1, DAPK2, YPEL2, ANKH, HHEX, SHANK3, SAV1, RGS6, SHH, CACFD1, ZNF264, ALG13, LRCH1, UBTD1, BATF2, KCTD21, ENDOD1, ADAM9, CAPN2, SLC16A9, SNX29, CYP4V2, MUC1, PRAF2, TMEM127, ZNF469, CARD6, CRBN, THY1, SOD2, CNTN6, ITGBL1, ITGA4, COL4A1, DUSP3, SESN1, SLC30A4, CDR2L, HNMT, ZNF622, SLC30A1, BCL10, GSG1L, SHC1, CHGA, DENND2B, TUBA1A, ATF6, MTMR9, CRYBA4, COL9A2, PSMC4, BMP5, SERINC1, YIPF1, TOX, SLC4A8, ZNF610, NEFL, OSBPL10, ARL4C, LTBP1, LSR, MYO1B, PIK3CD, PPFIBP1, CA8, OSBPL3, ADAMTS4, TNFRSF1A, RAPGEF3, RP9, PIK3C3, FHL2, APOL3, SYT5, PDXK, UBXN6, SAMD14, WWP1, INPP4B, FOXC2, POSTN, STC1, OAZ3, MMP17, TP53INP1, SERPINH1, LTBR, MCOLN2, XBP1, RNF149, JADE2, TM4SF4, TANK, LIPA, PPDPF, ERCC1, TSC22D1, SELENOP, ZNF536, SLC35C1, BTBD9, FBXW5, PITPNM3, OLFML2A, CCPG1, MEI1, PCDHB11, EHD1, CEACAM21, NXPH3, NEFM, CH25H, SERPING1, MAPRE2, TTL, CAPN5, SECISBP2L, CCNI, TAMALIN, KDM5A, GNB4, SNRK, ABCA4, PLOD1, CCNH, LDLRAD3, NSUN6, TMED9, CUBN, KRTAP4-9, RTL5, ZBTB46, GEM, SAMD5, NFKB2, ANKRD33B, MED15, COPA, GALNT18, WNT11, SEMA4F, SUCO, RHEX, STIM2, PTPN12, ZC3H12D, ST8SIA2, ORAI3, CXCL2, LRRC4, RHOC, ABHD5, USP43, GPR18, POFUT2, MAP2K3, WDFY3, GCC1, TMEM9B, FHIP2A, ZNF436, OPTN, SAMTOR, DUSP10, UBE2W, KDM4A, CDKN2D, RNF24, DOCK6, PRR16, MYOF, PINK1, JMJD1C, CYLD, ADGRG1, CYP46A1, PCDHGB1, FOSL2, FAT3, HOXB8, MEAK7, LRP1B, PCDHA12, RELN, PEA15, TULP4, ADAMTS1, BTG1, TMEM144, RGS9, WWTR1, SLC20A2, PMP22, NFAM1, LPIN2, THEM5, IQGAP2, RGS4, IL1A, ZNF75D, RNF38, KLHL6, BGN, CLPTM1, MSX1, SETX, A2M, SLC4A11, CDA, SLC2A1, ELK3, STARD5, GHRL, PLBD2, RRAGA, HGSNAT, ETV1, PXN, ABL2, LACTB, ZMIZ1, B4GALT3, PELI1, SIPA1L2, MGP, EXOC7, VIM, PROSER2, PARP9, PAPPA, PPP1R3B, LRP12, ZNF260, EFEMP1, IRAK2, ODF2L, DNAJC10, FAS, FBXO25, TLR7, C6orf58, HSPB1, SLC26A9, LGALS8, TMEM233, HELZ2, WNK4, ERN1, ILK, NRG1, NUMB, TSPAN11, BCL2L11, NRIP1, NUDT10, DPYSL4, MPPED2, EPHB1, NLRP1, SNAI1, NGF, NKX3-1, GPSM3, LY6H, IFIT5, BRAF, PI3, SOX7, SLC41A1, FSTL1, TMEM150A, MCL1, FCGBP, RPS6KA3, PRKAR1A, NCSTN, P3H2, SLC6A20, CTSE, PLTP, CSPG4, KCNN3, CD36, POU2F2, SH3D19, PRKCA, PDGFA, MMP1, NOP53, ANKS1B, ZC3H12C, ZPLD1, CD82, WWC2, NPY1R, TMEM154, IPCEF1, EBF1, SH2D4B, ERV3-1, LFNG, RNF13, AKR1C3, GABARAP, UGCG, CDK2AP1, ZNF710, HABP2, SDC3, RDH12, ZNF329, CRIM1, RAB21, EPS15, GADD45G, EPHA2, CCDC149, SGK1, ARL15, SLC14A1, TCL1B, SCARB2, HOXB9, TOMM40L, CKAP4, GAD2, EFNB2, TCF25, ANK3, KIF3C, NREP, CCDC102B, TPD52L1, SYF2, PCDHGA4, MEX3B, MATK, PHYHIPL, ARL5B, DOCK1, IGFBP5, BSDC1, EGLN1, PLEKHG6, IDS, NEUROD6, LHX6, SUPT6H, THEM4, NAV1, PLEKHF1, ARHGAP26, CTDP1, HIVEP3, F2RL2, GAPT, VPS51, LRFN5, TNFAIP3, PCDHB12, TNC, CABLES1, CDK17, OSBP2, TCP11L2, UBALD1, UPP1, ANGPTL2, CFAP263, BOC, RIN2, P4HB, TLNRD1, ELL, DDR2, DPYD, HK1, LDLRAD4, CBLN3, ADRA2A, UBE2QL1, ERLEC1, ATP1B3, SOX9, ITIH5, GMFG, LPXN, DENND6B, CLIP1, FAM222B, PCDH19, FBXO6, EHD4, DNAAF3, LILRB1, TIE1, MMP16, NGFR, METTL9, NCOA1, SLITRK5, TSPEAR, CHST15, ATP6V0A4, STOM, HIVEP1, MICAL2, JPH3, C14orf132, PTPRH, SLC18A1, AGPAT2, ELFN2, TCN2, SMIM14, SEC14L2, IL1R1, ELF3, TMEM214, JCAD, CALCOCO1, KCTD15, FKBP11, USP38, EPAS1, SARM1, ITGA2, ZFTA, CSGALNACT1, LRP10, LRIF1, HUWE1, HIPK3, MTUS1, SGPP2, FBXL7, ICAM1, PCDHGB2, KIAA0825, NALCN, UBE2D1, SP100, CRYBG3, ST6GALNAC2, CLIC6, ARHGEF26, UBE2Q2, DYNLT5, TP53INP2, EPHA4, PAMR1, DIPK1C, FAM222A, CEACAM1, PPM1F, ZNF10, RAC2, PLXND1, PEAR1, MT1X, ANXA6, ARMH4, CD69, SEC61B, DHRS7B, ATG14, BBS9, LRRC8C, ST6GALNAC5, LNX2, MMP9, DUSP8, SLFN5, SUPT5H, LRFN3, SLC35E4, MAP1S, TFPI2, CRIP2, UNC5D, MBD2, GORASP2, ABCD1, IFIT3, PRDM8, WIPI1, ST3GAL5, HHIPL1, C1orf198, COL8A1, PTPRE, SSTR2, CCDC184, RAB30, FBN2, PXDC1, TINAGL1, NNMT, EFEMP2, GPR4, COL20A1, ADCY4, DOC2B, SCYL2, PDE3A, ST6GALNAC4, CTSH, SIPA1L1, GYPE, MGLL, TGM2, RFTN2, ANO10, ZEB1, KCND1, UBE2J1, JMY, EFCC1, VNN1, DISP3, RASGRP2, CNKSR3, COL17A1, GSK3B, CRYAB, GAA, GIT2, DEPP1, RCBTB2, ARAP3, TNFRSF4, PARM1, OSR1, GATA6, DENND2D, JUNB, RELA, PDE1A, ASPHD2, AP2A2, GBP5, CYP27B1, DCAF4L1, BLCAP, MAP1LC3B, KLKB1, TMEM108, USP12, SBNO2, BLTP3A, GRAMD1A, C11orf96, ITPKB, LAMP1, PDGFB, CNTNAP1, GIMAP1, ASB9, ARSA, TMCC2, ITGA10, PLEKHD1, EGFLAM, COL22A1, ZDHHC1, SHROOM4, MET, DACT3, SLC35A2, RFX8, AFM, P4HA2, LRRC8A, RORA, SQSTM1, NPR1, CHIC2, GSDMC, NHS, TDRKH, GALNT1, PTGS2, ST3GAL1, RNF217, FBLN7, SULT1C4, TRAF1, HDLBP, DAB2, DNAJB9, PLAAT4, BLOC1S3, RAPGEF2, PDE4B, ITGA8, RDH10, ITPKC, IL21R, BCL2A1, PIK3AP1, NOVA2, FNDC3B, CXCL1, LAMA4, UST, PLIN3, DNAJB4, LTBP3, CPNE3, HLA-B, CFAP206, APBA3, CTBS, FBN1, ADM, GYG1, NSG1, RAP2B, EYA1, TUNAR, PTPRG, CAVIN1, CYB5A, SYNGR3, VIPR2, CORIN, ARHGAP31, LAMC1, MYO9A, IQCK, ANTXR2, SERINC2, SERPINB8, IL13RA1, UFC1, LRRC49, DNMBP, DAAM1, CD93, CXCL11, MINDY3, TRAM2, SYNPO, ATP1B1, WDR1, GNG2, RECK, ZSWIM4, PCDHGA2, ACTN4, CD33, ALDH1A1, MYLK, ADCYAP1R1, DAAM2, KLHL35, MCCC2, IP6K1, GALNT9, MAP3K3, CYGB, CDK6, PLSCR4, ARHGAP29, TCF7, CLEC2B, SIL1, GSKIP, DISP2, TPD52L2, STARD8, SH3GLB1, PCSK1N, MCTP2, NOS3, PIK3C2B, LAMB3, HTT, RNF150, TRIM21, ICE1, NEO1, PKNOX2, NMRK1, MXI1, TRIM62, CCDC148, UBD, FAM174B, TNFRSF9, CNDP1, LMO4, OSTF1, TTC9, TEX35, RSU1, HIC1, LGI2, CD59, PCDHB5, PPP2R5E, POLR3B, MGRN1, MYCBP2, MYL12B, GATAD2A, HMOX1, GNAT2, CXCL5, ECHDC1, PIK3CG, PCDHA6, FAM110D, LIMS1, PCDHGA11, KLF11, ATP10D, LCP2, ISG20, SFXN3, POFUT4, LRRTM2, CCDC50, USP53, SHISA5, FAM124A, TRIB1, JUP, SERTAD2, SORCS2, DLK1, PLEKHM3, GNAQ, PCDHGA7, CCN2, LOX, ZNF778, SLC18A3, RCSD1, STAMBPL1, PCDHB10, SOST, SPTBN2, MACROD2, CBLB, SPIRE1, ATP6V1A, HEBP2, OR10G4, PCTP, TIGAR, OSBPL8, FZD5, FBXO2, EPHA7, PRKCE, FAM43B, NT5C3A, CSTB, CNTN3, PCDHA11, BICD2, MUC7, NDUFB8, KLF6, RTN1, TNS3, SEC62, LOXL2, SELE, MGAT5, ITGAV, TMEM217, PTGES, GIMAP4, TERF2IP, ACTN1, UTRN, INSYN2A, MSN, SLC39A6, SPARC, LAMB2, KDM4B, ZXDB, CDC50A, MAPK8IP2, CDC42EP2, FOXJ1, RNASET2, TENM4, TSPAN9, LILRA2, H2BC5, C2CD4A, SRGN, GOLPH3, SSR4, SAMD4B, F2RL1, GAB1, FSCN1, PRKCZ, NDRG1, CCSER2, RAI2, ZFYVE1, SLITRK6, WIPF2, PAQR7, ERMP1, ARID5A, MAN2B1, STAT5A, CFAP43, L1CAM, INSM2, GAB2, SELENOM, TBCEL, PHLDA1, CACNA1C, HPCAL1, DRAM1, TRIQK, BCL6, AKAP6, S1PR1, R3HDM4, DOCK4, BABAM2, ZKSCAN1, SLCO2B1, CSF2, ICAM4, BHLHE40, DTX3L, RP1L1, TP53I11, ERRFI1, IER3, CHST2, PTPRD, DNAAF9, AMFR, TPRG1L, PIK3CA, ZNF521, FAM171A1, NRROS, C1QTNF4, MYH9, RBP5, ADGRG6, CREB3L2, DCLK1, MVP, SERTAD1, CEP170, SEC24D, HEY1, SCAMP5, DCHS2, KCNE3, AMIGO2, ARFIP1, MTUS2, IL6ST, AHR, KLF9, KIAA1549L, BCAR1, FRS2, SPRY2, SAT1, GLTP, TLN1, SMR3B, IL6R, ERP27, ANO7, KCND3, STK38L, PGF, TSPAN5, KDM5B, ZBTB18, ECE1, TMEM266, CAPNS1, LRRC41, BCAP29, FGL2, CRTAC1, NCKAP1L, SLC43A2, TMEM87B, PHC2, ZFYVE9, ADGRF5, TBC1D23, APOD, GPR143, DCUN1D3, RET, NMD3, SNX14, ZNF426, PTTG1IP, HOXD1, ITIH2, TSPAN18, ARHGEF5, NPTX1, ATP9B, C5orf24, ATP1A3, CD53, SH2D3C, GNAI1, TGFB1I1, LGALS3, BMP2, MYL12A, HAAO, ATF3, SMAD1, CLEC7A, MMP28, AMOTL1, FLT4, GRIK4, EMP1, ITGA1, PNP, ERAP1, ACP2, SPTAN1, AP5M1, RAI14, C18orf63, MSMP, COL5A2, RIOK3, TOR1B, ZYX, THSD1, CCNYL1, CYB5R2, SLC38A7, FLT1, MRGPRX3, CRHBP, CCDC85C, MPZ, PDCD1, FBXO28, KCNQ2, MAP2K1, CCL2, RYBP, TM4SF18, BIRC2, GDPD5, CAPZB, MAFF, MEF2C, KALRN, CALCRL, FFAR2, IFI16, KDM6B, NANS, IFIT2, SOCS1, ZNF407, PLEKHG5, CCDC9, GALNT14, SEMA6A, SLAMF1, NUAK2, LRRC55, ADAM12, SHISA2, STX6, SLC20A1, GIMAP8, COPG1, PLVAP, TFPI, TPP1, TLE2, FGF1, SOX11, TPBGL, XYLT1, RNF103, SH2B3, ZNF358, PTP4A3, KAT7, FAM171B, FAM43A, CLEC1A, SYNJ2, COTL1, TAFA4, TSPAN8, LTB, GCH1, DPP4, MAML2, CMPK2, THSD7B, CD38, SRSF8, TM2D2, CMTM2, AKR1C2, SEC22B, SNX30, SUSD6, NAV2, PDGFD, ROGDI, COL13A1, WIPF1, SMAP2, HIVEP2, STXBP1, FILIP1L, CXCL6, CD40, FGFR1, MFSD12, RAB11FIP5, ATP12A, CRISPLD2, DUSP4, ZFP36L2, CARTPT, BHLHE23, OAT, ARHGAP18, ANGPT2, GOLT1B, SLC27A2, FAM107B, CAMTA2, ZC3H12A, STX4, PDLIM3, FKBP1A, KIAA0040, STXBP5, TLR1, APPL2, BOK, SMURF1, CRMP1, COPS2, CPNE5, CHAC1, APLNR, ITPRIPL2, REPIN1, AKR1C1, SHISAL1, VGLL4, SLC12A2, FBXL20, RHOBTB1, DMWD, SLC8B1, NUAK1, UNC93B1, RIN3, TFE3, C21orf91, ARF4, PDZD4, ZER1, KAZALD1, MYO6, HS3ST3B1, NCOA4, COL6A1, INPP5A, PPP2R3A, REL, MARCKS, HERC1, DHH, AKAP13, ODC1, ROBO4, DENND4A, COL25A1, RGMA, LIX1, PCDHA1, MBOAT2, APLF, PLCL2, CTTNBP2NL, SCN3A, RSF1, MEOX1, ST6GAL1, BCL2L1, ANKRD1, SMOC2, PRL, TTC23L, ESM1, TMF1, P2RX4, WNK1, ARHGEF3, TGFBR3, NCDN, DACT1, NCOA7, CSN1S1, MMD2, DZIP1, MMP25, MAPK8IP1, HEATR5A, DLGAP4, CYP26B1, ZG16B, GSN, KLHL5, NRG4, IER5, MYADM, FCHO2, FOXO3, CFAP52, CDH13, BBS1, TACR2, CA4, IRF1, PLEKHO1, IRAG1, FMNL1, ARAP2, RGMB, TGFA, AUTS2, SEC24A, C8orf48, FBXW7, DTX4, SH3RF3, MYOC, IFNAR1, FLOT2, VCAM1, RANBP3L, EXOSC4, RUNX3, APLN, EVI5L, NRP1, PARD3B, CSRNP2, FGD5, PENK, LRRC70, NHSL1, ITPR2, PKIG, SPNS2, TGFB1, NFE2L3, CXCL10, DIXDC1, SGMS1, ARRB1, CREBRF, SEMA4C, CTSO, CHMP1B, HLX, SERINC5, THOC5, IFITM2, MAP3K9, SLC16A2, ACOX1, YIPF3, GATM, THBD, EMCN, MYOZ2, COL4A2, NTS, KLF7, ZSWIM8, NT5E, RAB31, KLF4, GCNT4, NR5A2, SELENON, DLC1, CEMIP, TNIP3, SNAP23, HERPUD1, NDST1, ZNF503, RHOU, CCL20, TPT1, DRAM2, RSPO3

Column: mmc6.xlsx-HEK293T_downgregulated_genes-Gene_name
Genes (55): SNCG, LDHC, ARRDC2, UGT3A2, ARHGEF4, SSBP2, MAGEF1, ZNF627, ZNF709, TXNIP, DPCD, PPP1R18, FAR2, PROCR, GSTM4, LRATD2, GATA5, FCGRT, CHP1, BLVRB, TRIM47, ZCCHC12, SIM2, BCL2L2, MTSS2, CDH23, LRRC4B, TFAP2A, JAM2, TRIM9, EPOR, KCNN1, PAQR5, G0S2, ISM2, HTRA1, SLC1A4, DHRS13, PRKCH, GNG12, SYT15, PODXL2, STEAP2, PTH1R, RUBCNL, SLC43A1, DERL3, NUPR1, NCR3LG1, ZNF280C, CCDC8, SLC35F2, AK1, BTBD2, ELFN1

Column: mmc3.xls-126_gene_details_MSC_EF_EWSZF7-Gene_name
Caption: See also Figure S2 and **Table S2**  Table S2. 126 genes and their log2 fold change over control by overexpression of EWS-FLI1 or EWS-ZFA in MSCs, related to Figure 2
Genes (122): CSRNP3, PREX1, XG, JAKMIP2, ZNF704, COL21A1, GLCE, TCF4, IGF2BP1, ADGRG2, LRATD2, FEZF1, SLC24A3, GRP, SHISAL1, SEMA3D, MYC, TCF12, NWD1, CTTNBP2, SLCO5A1, PTGER3, PDGFD, ST6GAL1, PHOSPHO1, DUSP6, APOL5, PGLYRP2, CYYR1, SP6, DCLRE1B, ABHD6, ZNF703, SLAIN1, SOX6, DAPK2, MIB1, OSBPL7, RUBCNL, CHST1, SPRY4, MAPT, CLDN1, PCSK2, CSPG5, SPATA13, OPCML, TRMT9B, UGT3A2, ADRB3, PLPP6, MMP3, KMO, RNF182, ABI3, PRRT4, GADL1, FADS3, SLIT2, SH2B3, PTPN22, ATP1A1, CAMK1G, KCNE3, CDH8, ARTN, CDH23, SLC17A7, GYG2, CYP4F22, GNA14, RAB3IL1, DAPK1, LINGO1, POU3F1, QTMAN, EZH2, CALCA, WDFY2, KLF15, APOL6, ATG16L1, HMCN1, LYVE1, SORD, GAS2L3, ABHD3, RCOR1, FREM1, CREM, CYRIA, F2R, ITGB2, SCNN1G, ARRDC2, MYO10, RGL1, MLLT3, APCDD1, CDK14, GNGT2, FOS, LAMB3, PTPN13, PTTG1IP, FCGRT, PRKCB, KCNN1, KIT, KDSR, CIROZ, TNFAIP6, JCAD, MMP13, FDX1, TOX2, NELL2, C1orf226, TRIB1, G0S2, UTS2, PPP2R2A
